Paper: PMC11648559
Source: Rummagene, which extracts columns of genes from supplementary tables. Genes are given as human symbols even where the study used another organism, and not in the table's order.

Column: skae365_suppl_supplementary_tables.docx-1-Supplemental_Table_2_Forward_and_reverse_primers_used_for_quantitative_real-time_PCR_using_Fluidigm_technology
Genes (20): SLC30A7 MAPK1 EGFR MYOD1 AR FOXO3 MYF5 SLC39A14 MMP2 IGF1R PAX7 AKT1 ESR1 PDE4B EEF1A2 MYOG EEF2K SLC39A7 RPS6KB1 RPS9
